Paper: PMC12861067
Gene lists read by software from the paper's tables and supplementary files (Rummagene). Names were converted to human gene symbols, whatever the organism studied; row order is not kept.

Column: 40104_2025_1320_MOESM1_ESM.docx-0-Gene1
Genes (7): BAX BCL2 CAT GAPDH GPX1 NQO1 SOD1
